Paper: PMC7905939
Source: Rummagene, which extracts columns of genes from supplementary tables. Genes are given as human symbols even where the study used another organism, and not in the table's order.

Column: ao0c05303_si_001.xlsx-S2-Tab_ID
Caption: ao0c05303_si_001.xlsx
Genes (18): FAU PSMD1 RPS13 RPS15 RPS16 RPS17 RPS18 RPS19 RPS20 RPS21 RPS23 RPS24 RPS25 RPS26 RPS27 RPS28 RPS29 RPS5
